Gene lists read by software from the paper's tables and supplementary files (Rummagene). Names were converted to human gene symbols, whatever the organism studied; row order is not kept.

Genes (17): ARID1A, ATM, BRAF, BRCA1, CDK4, CDKN2A, ERBB2, KIT, KRAS, MAP2K1, MDM2, NF1, NRAS, PDGFRA, PIK3CA, PTEN, SF3B1
Column: CAM4-13-e70360.nxml-TABLE_3-Gene

Genes (69): AKT1, APC, ARID1A, ARID1B, ARID2, ATM, ATRX, BAP1, BLCAP, BRAF, BRCA2, CDK6, CDKN2A, CTNNB1, CWH43, DPH3, EGFR, ERBB2, ERBB4, EZH2, FGFR1, FGFR2, FGFR3, GAB2, GNA11, GNAQ, GNAS, GRIN2A, HDAC9, IDH1, KDR, KIT, KRAS, MAP2K1, MAP2K2, MDM2, MET, MRPS31, MTOR, NF1, NFKBIE, NOTCH1, NOTCH2, NRAS, NTRK1, NTRK3, PES1, PIK3CA, POLD1, POLE, PPP6C, PTEN, PTPN11, RAC1, RALY, RASA2, RB1, RNF185, RPL29, RPS14, RPS27, SF3B1, SPRED1, STK11, TERT, TP53, TSC1, TSC2, TYR
Column: CAM4-13-e70360-s002.xlsx-Sheet1-Unnamed_5

Paper: PMC11577301
